Paper: PMC11384551 (part 6 of 7)
Gene lists read by software from the paper's tables and supplementary files (Rummagene). Names were converted to human gene symbols, whatever the organism studied; row order is not kept.

Column: NIHMS2017679-supplement-20.xlsx-TableS7_fetal_tcells_degs_Figur-Unnamed_20
Genes (198): LGALS12, MYDGF, RHBDD2, PRNP, GADD45A, SSR3, SOX4, IQGAP2, SQLE, CHDH, NME1, TMEM258, TRIB2, PGLS, IL4R, CCR4, S100A4, REEP3, XBP1, LMAN1, TNFAIP8, PLP2, PLAGL1, ALAS1, GLO1, FDX1, SEC11C, CD84, NDUFA13, CCDC167, PRDX1, ATP6V0B, AHI1, FAM110A, ANTXR2, LAPTM4A, TMED10, FXYD5, SPINT2, PHTF2, PDLIM5, ID2, RBMS1, ARL6IP5, PPP1R14B, ITGB1, SEC61B, KIF3A, ROMO1, NAMPT, MAST4, PLAAT3, SELENOS, PDE7B, MAF, OSTC, FIBP, ITGAL, FOSL2, BIRC3, FBXO34, SOCS2, TNFSF11, GADD45G, HPGD, NT5DC2, PTGDR2, TNFRSF18, RHOBTB3, PLIN2, SELENOT, BACE2, IL17RB, SSR4, QPRT, SH2D2A, EGLN3, ANXA1, IL10RA, TRAF4, SYTL3, UQCRQ, DDAH2, ZEB2, STARD4, NFKBIZ, DSTN, IL18R1, ERO1A, RGS18, ICOS, PRDX2, SCP2, SERPINB6, NDUFAF3, PDCD4, PDIA3, MAP3K8, CARD16, SSR2, TMEM273, SOCS3, POLR2I, STING1, DNAJB9, EPAS1, CCDC71L, PKIB, ACADVL, AHR, KRTCAP2, LST1, PTGER2, PTGER4, DDIT4, PRKX, ARL4A, SEC61G, LMO4, PHLDA1, GALC, USF2, IRS2, NDUFV2, TUBA1A, HPGDS, SKAP1, NR3C1, IL2RA, SLAMF1, S100A6, ABHD17B, SAMSN1, CFAP36, PPIB, TRAM1, BEX2, MANF, KRT1, DUSP4, EMP3, UBASH3A, IL32, DHRS7, GLRX, EFHD2, IL9R, GPR65, IL33R, CCNG2, ACTN4, GATA3, ICAM3, FKBP2, CHCHD10, KLHL6, PKIG, TLE4, TNFSF10, OST4, SRGN, DPP4, BHLHE40, CISD2, TSPO, KLRB1, TMEM167A, CCDC86, DUSP6, CREM, S100P, GRK5, BATF, NDFIP2, MBOAT2, DENND6B, RNF145, TYMP, PTP4A1, LPCAT2, TESPA1, PDIA6, SRI, PPARG, AIF1, PTP4A2, SKAP2, RPN2, SELENOK, HERPUD1, TIMP1, GPR35, RNF130, HSP90B1, TSEN54, TMEM120A, KLRG1, S100A11

Column: NIHMS2017679-supplement-20.xlsx-TableS7_fetal_tcells_degs_Figur-Unnamed_24
Genes (199): CKS1B, FOXM1, TUBB, MCM7, COX8A, CLSPN, IDH2, ESCO2, FCER1G, EIF4EBP1, COTL1, PCNA, CBX5, XCL2, CENPA, KNL1, RACGAP1, ANAPC11, TUBA1B, NCAPG, CDCA8, FEN1, SMC2, NKG7, KLRD1, CKAP2, CCL4, RAD51AP1, GZMA, TOP2A, SMS, CCDC34, H1-4, TK1, CEP55, CENPE, KIF4A, RAD21, HMGB3, DTYMK, RAN, DNAJC9, MKI67, COX17, NCAPH, CDKN3, UBE2T, TROAP, NUF2, RPA3, CENPW, H1-5, H2AC11, CARHSP1, ECT2, LSM4, CENPH, TMPO, APOBEC3G, SPAG5, KIF15, APMAP, CDT1, VIM, BUB3, MATK, SKA2, GGH, ARL6IP1, STMN1, FANCI, ASPM, DUT, DLGAP5, AURKA, HMGN2, ZWINT, AURKB, PRC1, H2AZ1, NUSAP1, GSTP1, PLK1, KIF2C, FAM111A, ADGRG3, PHF19, PTTG1, DHFR, H1-3, DEK, RRM1, ANP32B, H4C3, HJURP, H2AC20, SGO1, TESC, CDKN2D, BIRC5, TPX2, IFT25, SNRPD1, HMGB1, BANF1, SAMD3, ATAD2, HIRIP3, NRM, SGO2, CLDND1, ANXA2, SMC4, CDCA4, PCLAF, CKS2, SIVA1, ARPC5L, BRCA1, USP1, H1-10, RRM2, JPT1, CENPU, CDC20, FBXO5, LSM5, TYROBP, MXD3, NUDT1, CDCA3, EBP, ORC6, NDC80, CENPN, ANP32E, BUB1, CENPK, CEBPD, EZH2, KLRC1, H2AZ2, CKAP2L, MZT1, NUCKS1, SH2D1A, CCNB2, KIF23, TMEM106C, SAE1, CMC1, ARHGAP11A, CENPM, SPC24, KIF14, DDX39A, KPNA2, LMNB1, HMMR, SNRNP25, CDK1, GZMK, KIF11, GTSE1, TUBB4B, MAD2L1, CST7, ITM2C, ASF1B, FASLG, TYMS, EOMES, ALOX5AP, CALM3, UBE2S, HMGB2, UBE2C, CRIP1, CCNA2, TACC3, XCL1, CALM2, KIFC1, H2AX, SPC25, NUCB2, CENPF, H1-2, GZMB, CDCA5, KIF20B, PIN1, CCNB1, UBB, TUBA1C, DCK, CTSW, GNLY, KIF22

Column: NIHMS2017679-supplement-20.xlsx-TableS7_fetal_tcells_degs_Figur-Unnamed_28
Genes (200): CHST12, SUB1, CALM1, FCGR3A, VAMP2, LCP1, CDC42, CMC1, TMSB4X, NHERF1, POLR2L, DBI, CUTA, G6PD, KLF2, XCL1, CCL4L2, ACTG1, CYBA, H3-3B, CCL5, TPM4, CTSD, CCND3, GZMH, KLRB1, BIN1, APOBEC3C, EIF4A2, CYRIB, ABI3, CDC42SE1, RASSF1, ATP5ME, JUNB, MMP23B, BIN2, CD53, MYO1F, SPON2, LYAR, ZEB2, NKG7, KLRF1, EIF1, LY6E, IFITM2, SERF2, PTGDR, TYROBP, ALOX5AP, TBC1D10C, UQCR11, PSMB10, CAP1, HAVCR2, PSME1, APMAP, CD63, FOS, SH2D1B, S1PR5, HCST, RAC2, DOK2, SAMD3, NCR3, IL18RAP, XBP1, FLNA, GLIPR2, EMP3, APOBEC3G, JUN, CD99, TSPAN32, PLAC8, CD160, MYL12A, IL2RB, PRF1, COL1A2, SUN2, IER2, SYTL1, DENND2D, KLRC1, PPP1R18, CX3CR1, ARPC2, ARHGDIB, CAPZB, TMA7, ZAP70, ADGRE5, ADD3, SRSF5, XCL2, ANXA6, TMSB10, KLRD1, HLA-E, CD247, CST7, LPCAT1, SRGN, GSTP1, UCP2, PDLIM2, CASP4, TXK, PPP1CA, SH3BP5, HLA-C, PYHIN1, ACTR3, CISD3, OSTF1, HLA-B, CEBPD, MATK, GZMM, SFT2D1, UBB, VSIR, CIRBP, ARPC4, CLIC3, CTBP2, PTMA, CD300A, CTSC, NDUFB2, PFN1, IFITM1, LAT2, PRKCH, GNG2, CRIP1, ACTB, AOAH, ARPC1B, CALR, BST2, CTSW, CCL4, ICAM3, RHOC, B2M, GNLY, CD164, RHOF, TBX21, PSMB9, EOMES, ABHD17A, ITGB2, GZMA, CD244, FGFBP2, HSH2D, CCL3, GIMAP4, LITAF, CD48, CFL1, ITGAM, CCDC85B, LIMD2, CARD16, GZMB, ADAM8, CORO1A, AGTRAP, RAP1B, CD7, IL2RG, PIM1, CLIC1, TTC38, HOPX, TXNIP, VASP, PLEK, ADGRG1, APOA1, LAIR1, RIPOR2, ID2, MYO1G, EFHD2, LGALS1, FCER1G, RNF167, RNF213, TPST2, FGR, MIB2, DDX5, ARPC5L

Column: NIHMS2017679-supplement-20.xlsx-TableS7_fetal_tcells_degs_Figur-Unnamed_32
Genes (197): HNRNPC, ABI3, GZMK, PPP1R18, PSTPIP1, WIPF1, PFN1, ID2, CD244, GAPDH, ATP5F1E, GIMAP4, ATP5MC2, ALOX5AP, RACK1, GZMM, OAZ1, STARD3NL, ITM2C, CD300A, PLAAT4, AOAH, COTL1, CD8A, GIMAP7, GADD45B, LY6E, DNAJB1, UBB, CLIC1, EVL, LGALS1, P2RY11, TYROBP, JUNB, ZFP36, SNRPD2, HMGN2, GNLY, KRT81, APOA1, SRGN, KRT86, GLIPR2, SERF2, HSPE1, PYHIN1, TMA7, RAC2, CHST12, CCL5, PPDPF, DUSP1, MATK, LSP1, CYRIB, IFITM3, APOBEC3G, PLAC8, RGS1, GZMH, SYTL3, CIRBP, SYK, PRF1, ACAP1, CORO1A, HSPA8, CD99, CSTB, MAPK1, XCL1, DOK2, STOM, SRSF7, TOMM7, IER2, KLRB1, TMSB4X, PTGDR, HSPA6, GZMA, EIF4A2, CFL1, HOPX, PCBP1, CD247, PPP1CA, GABARAP, EIF1, CCL3, STK17A, ARHGDIB, TCIRG1, ARHGAP9, HNRNPA1, ADGRE5, LCP1, LDB2, CD48, IGFBP2, NHERF1, LPCAT1, FCER1G, CD63, PLEK, ITGB2, SAMD3, CST7, KLRF1, KLRC2, SLC2A3, BIN2, CMC1, OSTF1, TXK, RHOA, FOSB, TMIGD2, CD69, B2M, IFITM1, LIMD2, CUTA, CEBPD, CCL4L2, TESC, TXNIP, ACTB, DUSP2, PLCG2, HSPA1B, FGR, HCST, BTG1, TPI1, CD7, ADGRG3, DENND2D, EIF3G, RBM39, SFT2D1, KLRC1, FASLG, HSPA1A, HLA-B, SPON2, CCL3L1, FOS, CD160, NKG7, PPIA, MCTP2, PTMA, PSMB10, CTSC, H3-3B, ACTG1, MIF, MYL12A, UBC, CTSD, ZFP36L2, GSTP1, SLA, APMAP, JUN, NCR1, IL2RB, ARPC5L, HSP90AB1, MYO1F, HSP90AA1, EEF1A1, SH2D1A, TMSB10, GZMB, PCBP2, RHOC, HLA-C, CLIC3, EOMES, CD38, SH2D1B, KLRD1, IRF8, SASH3, AGTRAP, XCL2, CCL4, CTSW, ITM2B, IFITM2, LITAF, DDIT4, NCAM1, KIR2DL4

Column: NIHMS2017679-supplement-20.xlsx-TableS7_fetal_tcells_degs_Figur-Unnamed_36
Genes (198): DHRS3, APMAP, SH2D1B, NEDD8, CEBPD, UBB, COTL1, PPIB, HCST, ALOX5AP, COX5B, HMGB1, WIPF1, PLP2, CD63, KLRF1, LY6E, CMC1, LUZP1, KIR2DL4, PIK3R1, MXD4, COX6C, CD9, MYL12B, ABHD17A, CFLAR, GGA2, SRM, FCER1G, APOBEC3C, TRAPPC10, KLRC1, SLC16A3, HINT2, EOMES, ITM2B, DBI, CD8A, GAPDH, CLDND1, CST7, ATP5PF, RABAC1, COPE, WDR83OS, PPP1R16B, CD99, LDHA, SEC11A, ARPC5L, GZMM, MCTP2, APOBEC3G, DYNLRB1, REEP5, MFGE8, SLFN13, MPST, SQSTM1, CEMIP2, ARPC2, LYST, HMGB2, ATP5MJ, GALNT2, FASLG, CYRIB, CHST12, UQCR11, CARD19, DGKZ, ITGB1, ARPC3, CD81, BLOC1S1, NKG7, SAMSN1, TNFRSF18, PRELID1, CAPN12, GNLY, MAP2K2, JUND, FHL3, OAZ1, CTSW, CCL4, CD247, GSTP1, YPEL1, DOCK8, OSTF1, GNPTAB, DKK3, LDLRAD4, N4BP1, AHI1, SLA2, BTG1, PSME1, ATP5ME, ZEB2, MPG, ACP5, CD44, MGST3, IFI16, CLIC3, IDH2, PLAAT3, POMP, HMOX1, SYTL3, TXN, SEC61G, SYNGR1, CDKN2D, RHOC, RBX1, MCUB, ABCB1, CCL5, AOAH, SSR4, SH2D2A, ELOB, PSMB1, UPP1, MTPN, GK5, ITGAE, CYBA, SLFN5, NCBP3, TGFB1, CLEC2B, UBC, CTSD, NDUFC2, CXCR3, LGALS1, KLRB1, PTPN22, BCL7C, DUSP2, TYROBP, IL2RB, SRP14, MXRA7, SRGN, CTNNB1, PLAAT4, PYHIN1, SLC5A3, KLRC2, YPEL3, CDC42SE1, MYDGF, CCSER2, CD38, GZMA, CXCR4, ITGA1, TMSB10, GABARAPL1, CLIC1, JTB, CKLF, PRDX6, ADAM8, SAMD3, VPS28, HOPX, GZMB, FAM43A, B4GALT1, EIF4EBP1, STK17A, ADGRG3, EFHD2, ITM2C, PRDX5, FYN, METRNL, KLRD1, COXFA4, GZMH, EIF3G, B3GNT7, RAB27A, PRF1, SLC38A1, DUSP4, DNAJB6, GRK2, ECI2, MAPK1

Column: NIHMS2017679-supplement-20.xlsx-TableS7_fetal_tcells_degs_Figur-Unnamed_40
Genes (200): TMEM106C, BRCA1, SMC2, PCLAF, DTYMK, SKA3, UHRF1, ATAD5, NUDT1, CENPN, SAC3D1, MZT1, VIM, ASPM, AURKB, ZWINT, H1-2, RMI2, NCAPD2, MKI67, CCNB1, CIP2A, NSD2, CDK1, CDC25B, KIF14, HMGB1, UBE2T, KIFC1, LIG1, UBE2S, CENPF, CDKN3, CCNF, NDC80, MYBL2, NCAPH, CKAP5, CDCA5, DIAPH3, KNL1, TK1, MCM3, ATAD2, PHGDH, CALM3, YEATS4, DHFR, ESCO2, TUBB4B, SMC4, DEPDC1B, FAM111A, KIF2C, EZH2, CARHSP1, CBX5, SAE1, FBXO5, RACGAP1, CLSPN, CENPU, HDGF, DDX39A, MCM4, STMN1, CCDC18, H1-4, CDCA4, RHEB, MCM7, HELLS, SLC25A5, SGO1, KIF23, MXD3, NUCKS1, BUB1B, TACC3, TROAP, H4C3, CENPH, NCAPG2, H2AZ1, BUB1, CKAP2, LSM5, NUF2, TPX2, CENPM, H2AZ2, CDCA2, KIF22, DLGAP5, PTTG1, KNSTRN, CENPK, BRCA2, SPDL1, SMC1A, NEK2, ORC6, KIF20B, RRM2, ACYP1, PCNA, PKMYT1, CCDC34, HMMR, ANP32B, ASF1B, USP1, TFDP1, CHEK1, CENPA, RAD21, TTK, H1-3, LMNB1, ARHGAP11A, CDCA8, H2AC20, CALM2, TYMS, GMNN, SKA2, UBE2C, MAD2L1, TUBA1C, FANCI, KPNA2, CDT1, JPT1, LSM4, SIVA1, HMGN2, GGH, DUT, VRK1, RRM1, MND1, CDCA7, FEN1, PRC1, KIF15, FOXM1, HJURP, PHF19, NUSAP1, CEP55, BARD1, CAPG, H2AX, NCAPD3, GTSE1, TMPO, SPC24, CENPE, DCTN3, CKS2, H1-10, CDC20, COX8A, KIF11, CCNB2, DYNC2I2, TTF2, RPA3, NCAPG, ANP32E, SHCBP1, DEK, TUBA1B, SGO2, AURKA, KIF4A, ARL6IP1, TUBB, RAD51AP1, PLK1, HMGB2, CKS1B, H1-5, DNAJC9, RAN, TOP2A, BIRC5, CDCA3, H3C2, CENPW, CCDC167, PRR11, ECT2, HIRIP3, CCNA2, SPC25, DNMT1, MELK, HMGB3, CKAP2L

Column: NIHMS2017679-supplement-20.xlsx-TableS7_fetal_tcells_degs_Figur-Unnamed_44
Genes (194): SOCS3, EEF2, MAL, LAT, YBX3, GBP4, PNISR, ISG20, NCOR2, NOP53, SOX4, EPB41, NDFIP1, PNN, MYC, IL7R, CCR7, MAP4K4, TMSB10, TPT1, FYB1, NACA, BICDL1, RIF1, CSGALNACT1, RBM26, TRMT10C, CD5, ASH1L, PDE3B, CHI3L2, TMEM63A, BACH2, BIRC2, TMEM123, TLE5, AIF1, KLF3, TNRC6B, CHD3, NSA2, KMT2A, ADAMTS6, PAG1, USP15, N4BP2L2, IKZF1, TOP1, RIPOR2, MT2A, BCL9L, IFI44L, RNF213, CYLD, DGKA, CRBN, SPTBN1, IL6ST, ORMDL1, BCL11A, SELL, PHF3, GBP1, MYCBP2, BOD1L1, MSL3, PMEPA1, GPC2, LBH, GIMAP1, SCML1, HELB, ANKRD11, EIF3E, GIMAP7, CLEC2D, CD2, EIF4B, RASGRP2, APEX1, YY1, YBX1, GPR155, TUBA4A, GCC2, CD27, BCL11B, ABLIM1, MARCKSL1, NCK2, TCF7, ARID5B, DDX39B, SRRM2, FAU, CD6, PRRC2C, TAF1D, RETREG1, CD28, SMAP2, GTF3A, UBA52, PABPC1, MAML2, RGS10, DDX17, EMP3, NDUFA12, GOLGA4, PDCD4, PCSK7, TUT4, GTF2I, LDHB, YPEL2, SLFN5, STK4, SF1, RCAN3, S1PR4, CD3G, CD55, MORC3, STAG2, C1QBP, STAT1, PIK3IP1, CAMK4, GLRX, PPP2R5C, LRRN3, ITM2A, MX1, SP110, ATM, PASK, TOMM20, ANKRD12, BTG2, TRIM8, ADD3, CYSLTR1, ZC3H8, ARL4C, CNOT6L, MTERF4, TSPAN14, MDM4, GNAS, S1PR1, EEF1B2, SERINC5, PTPRC, EEF1D, FAM107B, GBP2, XAF1, EEF1A1, LUC7L3, PRMT2, FGFBP2, MAZ, USP3, KRAS, CTSL, MAD1L1, ATP5PO, OCIAD2, KLF2, IFI16, ZNF292, LEF1, LEPROTL1, NUCLEOLIN, FKBP5, RGCC, OSBPL8, BPTF, PPA1, RALA, SET, ACTN1, FOXP1, DYRK2, CD48, ZC3HAV1, NUCB2, SATB1, SARAF, GIMAP4, RACK1, SMCHD1, BTF3

Column: NIHMS2017679-supplement-20.xlsx-TableS7_fetal_tcells_degs_Figur-Unnamed_48
Genes (195): BICDL1, HMGA1, BIN1, PECAM1, SERPINF1, PASK, TTC3, LAT, SP110, NOP53, MCUB, TPT1, OSBPL8, BCL11B, S1PR4, CD2, CHD4, CLEC2D, LCK, RACK1, DYRK2, SPINT2, ALKBH7, ZNF22, PIK3IP1, BOD1L1, CPNE2, GLRX, FBL, IL7R, STMN3, UXT, SELL, AIF1, SPTBN1, TRAF3IP3, STK17A, GPR155, NOSIP, UBA52, MYC, CD27, ANKRD11, MYCBP2, LEF1, EEF2, CNOT6L, TSPAN14, TNRC6B, BCL11A, TKT, CD55, CCR7, BTF3, USP3, PCNT, ISG15, S1PR1, RIPOR2, LUC7L3, LITAF, MT2A, PRKACB, FAU, YPEL2, POLR1D, CHI3L2, UBE2R2, PPP1R14B, SUSD3, C1QBP, MSL3, FYB1, MAZ, SOX4, NCOR2, COX4I1, TRABD, ISG20, PRMT2, CNN2, ATP5PO, RALA, OGT, MTERF4, ETFB, PLAC8, GZMM, EEF1A1, FAM107B, ACTN1, GIMAP1, EIF4B, PDE3B, SLC38A1, SERINC5, NACA, LDHB, EEIG1, LDLRAP1, OCIAD2, CD3G, ADD3, FCGRT, CD6, PRKCB, ERAP2, KLF13, EEF1B2, GIMAP4, NAP1L1, RETREG1, LRRN3, ARMH1, FGFBP2, SATB1, LBH, LNPEP, KLF3, DPH5, TOB1, FCMR, STAG3, CYFIP2, CAMK4, EIF3E, RBL2, LEPROTL1, GTF3A, BIRC2, RNF213, SARAF, DENND2D, SMAP2, UBE2G2, SPOCK2, FOXP1, APBB1IP, CD8B, AP1M1, NUCB2, EIF3H, A1BG, YBX3, APEX1, PABPC1, KLF2, TXNIP, ADAMTS6, DGKA, ZNF706, MLXIP, NELL2, CD79A, ARL4C, EMP3, PNISR, CD3D, TCF7, IMPDH2, TMEM243, RGCC, CCDC57, POU2F2, GIMAP7, RGS10, BACH2, NSA2, EPB41, TLE5, CD52, RHOH, ABLIM1, RCAN3, ATM, S100B, GRAP2, CD48, ORMDL1, CD8A, LDLRAD4, TGFBR2, TMEM123, KIF2A, EIF3F, DIP2A, EIF3L, SSH2, NLRC5, PAG1, ICAM3, BCL9L, ATP8A1, MARCKSL1, PPA1

Column: NIHMS2017679-supplement-20.xlsx-TableS7_fetal_tcells_degs_Figur-Unnamed_52
Genes (195): BCL2L11, IFNAR2, HLA-B, NDFIP1, ISG20, CREM, MBD2, PHKB, NECAP2, SPINT2, UGP2, DNPH1, SMCHD1, HLA-A, CD37, SP100, PPM1G, TNFRSF1B, CFLAR, PERP, IL32, PTPRC, STING1, TIGIT, EIF1, UBE2B, KDSR, TXN, ITGAL, BCL2, NCOA3, MORC3, IFI16, TRIM22, YWHAB, BRI3, ZBTB38, TUBA4A, LCK, POU2F2, BATF, OPTN, TLE5, SOD1, FBH1, CD74, MAF, SP110, ISG15, RFLNB, SLFN5, CACYBP, ATP5F1E, HAPLN3, CD79B, WSB1, S100A4, GBP4, CARD16, FKBP1A, FOXP1, BAZ1A, RTKN2, CD4, LTB, IFI6, CMTM6, VMP1, TNFRSF18, CASP8, TMSB10, PIM1, FXYD5, NDUFV2, MYL12A, ITGA4, IKZF4, ARID5B, CD48, SOCS1, NCOR2, MAGEH1, SELL, SIRPG, PSMB8, LAPTM4B, MSL3, SESN3, TBC1D4, CTLA4, UXS1, NDUFB8, UBALD2, KIAA0040, LAG3, NDUFC2, NSD3, GLRX, SYNE2, ENO1, MX1, SIT1, ARL6IP5, ZNF706, PRDX1, DUSP4, GMFG, REXO2, LAYN, GBP2, PAK2, RCAN3, IVNS1ABP, IKZF2, CD27, ICAM3, FOXP3, BIRC3, KLF2, HEBP2, RBM38, ETS1, PCED1B, ATXN1, CD28, UGCG, PBXIP1, S1PR4, PIM2, IDI1, TSPAN5, ICOS, LY96, PSMB9, THEM4, CLDND1, DGKH, LGALS9, TAP1, ARID5A, SAT1, IL2RB, LAIR2, PDE4B, CYLD, TNIK, COMMD6, CD2, NCF4, RAB11FIP1, IL2RA, GNAI2, MBNL1, FOXO1, EPSTI1, PRDX2, OCIAD2, CREBRF, PIK3IP1, HLA-E, S100A10, PTMS, TYMP, LEF1, B2M, IKZF3, LGALS3, SAMSN1, TNFRSF4, USP15, ANXA2, PHACTR2, HLA-C, S100A6, NDFIP2, GADD45A, GNG8, HLA-F, CTSS, IL10RA, GNG5, GBP5, CALM3, SAMHD1, RAC1, CISH, ARL4C, MAL, CAST, PTGIR, CTSL, ANKRD12, TPR, ADTRP, ZNF101

Column: NIHMS2017679-supplement-20.xlsx-TableS7_fetal_tcells_degs_Figur-Unnamed_56
Genes (195): BCL2A1, SMC4, BATF, CAPG, PPP1R14B, YIPF5, PLK3, IFI27L2, FBXO34, PRKD3, SEC61B, ARPC2, CD3G, ATP6AP2, ITM2A, RASGRP1, PLAAT4, RNF168, SLFN5, HLA-C, S100A11, PLIN2, GPX4, CD52, PLAC8, PPP2R5C, TMSB4X, KLRG1, RABAC1, ARL4C, CLEC2D, CNPY4, PIK3R1, EMP3, FBLN7, MCUB, CCR4, IL32, MFHAS1, PSMD13, GPR183, LIMS1, MAGED2, LAT, CEBPB, PDCD4, RASAL3, OST4, ADAMTS6, MSN, PPP1CB, PABPC1, DDX5, EMB, FLOT1, OSBPL8, HLA-A, GADD45B, CD5, TNFAIP3, GAPDH, ICOS, GRAP2, JUND, IFITM2, TMEM123, TNFSF14, TESPA1, GLO1, KLRB1, HPGD, ETFB, MYO1F, TNFSF10, MYL12B, FNBP1, RGS10, NPTX1, TC2N, ARPC1B, PLEKHO1, AUTS2, LPAR6, FTH1, IL7R, DEGS1, CAST, NR3C1, TRAT1, SEC61G, EVI2A, CIB1, RABGAP1L, ANKRD12, GNAS, CD40LG, CXCR4, SPTBN1, ASB2, CD96, GLIPR1, CREM, NDUFB8, HLA-F, ITGA1, SYNE2, PBX4, ORAI2, TAGLN2, TIPARP, GSPT1, CYTIP, SMURF2, IL4R, DDX24, ARPC5, RCBTB2, GSTK1, CD7, CLEC2B, PHACTR2, EEIG1, BLOC1S1, LRRC2, LEPROTL1, TXN, IFNGR1, OPTN, GMFG, ANXA1, ERN1, ANXA5, PTPRC, EVI2B, NEK1, MICOS10, ADAM19, UBA52, SOS1, CKLF, SPCS2, LYSMD2, CD6, MZT2A, PDE3B, CD99, ARID5B, MYL6, CAMK4, CORO1B, TOMM7, ZFP36L2, FXYD5, TTC39C, JAML, CEMIP2, SLC5A3, CSTB, PPIB, CARD8, HLA-B, TMEM156, AKAP13, TMEM258, NCOR2, ITM2B, UBC, NDUFS5, LCK, IDS, CTSL, ID3, CYBA, FYN, CTSB, PTP4A2, NABP1, SARAF, TPT1, VIM, SH3BGRL3, RCAN3, MPZL2, S100A10, UQCR11, HNRNPUL1, ADA, LAPTM5, SAMSN1, ITGB7, CDC42SE2, GPR171, CD3D, S100A6, GSTO1

Column: NIHMS2017679-supplement-20.xlsx-TableS7_fetal_tcells_degs_Figur-Unnamed_60
Genes (196): SET, CAST, GUK1, TSC22D4, TRAF5, PEBP1, EIF5A, ATP5ME, JTB, RABAC1, UBE2I, JPT1, CD63, NUDT5, MPC1, GZMM, CD99, CCL5, OGT, COX6B1, CNN2, MAZ, PDAP1, APOBEC3C, SH3BGRL3, POMP, DUSP2, CDKN2D, TPST2, ARPC1B, UQCRH, ATP5MK, UBXN1, HMG20B, DBN1, ID3, FAM89B, NDUFB8, GLRX5, IKZF2, ATP5MC1, MAP1LC3B, LUZP1, ANXA6, ADRM1, PRMT1, AIF1, PCMT1, MXD4, SYNGR1, SOX4, SIVA1, PSMD13, HMGA1, POLR2J, CLPP, ATP5F1D, NEDD8, NAP1L4, APOBEC3G, CD81, TWF2, SDF2L1, COX7B, DCTPP1, IKZF3, NDUFA11, CCR9, TTC1, METRN, PRDX5, MAP2K2, UBB, PARP1, GTF3A, CYBA, LYAR, PAXX, ECI2, NDUFB11, ABCB1, CD27, NME1, REL, NDUFC2, FIBP, CLEC2D, ATP5PO, TLE5, FTL, ATP5MJ, TRAPPC1, ANTKMT, TRAPPC4, CSTB, ISYNA1, CCDC85B, DRAP1, CD8B, COXFA4, FLNA, ARAP2, CIB1, XCL2, MTURN, STMN1, DDAH2, HOPX, BAX, LYST, BLOC1S1, PPP1R14B, CMIP, CD3D, PPM1G, SLA2, STUB1, NHERF1, METRNL, CNPY2, ITM2C, ITGAL, CSNK2B, POLR2I, CCSER2, ZNF683, SSBP4, SEMA4D, ACAA1, CD247, MARCKSL1, GNAI2, GCHFR, HCST, DYNLL1, PRDX6, CARD19, DBI, PITPNC1, CXCR3, SRM, UQCR11, PARVG, ANXA11, NAA10, NKG7, NUDC, CD8A, UBE2M, PDCD6, GSTO1, PPP1R35, CENPX, VASP, LEPROTL1, MEAF6, LAP3, ATP5PF, IL32, SRSF9, ZYX, ATP5MC3, SMC4, VEGFB, PPP1R18, JAML, NDUFA13, ABHD17A, CCDC69, CLIC3, EZR, ALKBH7, TMEM160, FABP5, PSMA7, SPINT2, TMEM256, PSME2, UBL5, A1BG, IGFBP2, ROCK1, CLDND1, ATP1B3, XCL1, CXXC5, LCK, ELOB, RUNX3, CHPT1, PPP2R5C, CD3G, MPC2, CAPNS1, NUCB2, LY6E

Column: NIHMS2017679-supplement-20.xlsx-TableS7_fetal_tcells_degs_Figur-Unnamed_64
Genes (198): PGAM1, CNBP, CSTB, LCK, FLT3LG, TNFAIP3, TMSB4X, HLA-B, CYTIP, UBE2L6, CD99, SKAP1, GIMAP7, SEPTIN6, CORO1A, STK17A, LIMD2, CD74, HSPA1A, PTPRCAP, TAGLN2, HSPA1B, SIT1, LCP1, CD5, EEF2, PFN1, SCML4, ACTB, ATP6V0C, HINT1, KMT2E, NACA, ARHGDIB, DDIT4, CD48, MYL6, ERN1, EDF1, CD27, FXYD5, GPI, COX7C, SLC2A3, LTB, RAC2, FLOT1, CUTA, COX6B1, PKM, HNRNPL, TSC22D3, ARRB2, IFITM3, RGS10, ATP5MC2, RHOA, ZFP36L2, KLRG1, GADD45B, SIRPG, FAU, SERF2, IL7R, IFITM2, DUSP1, CORO1B, YWHAB, H1-10, PSMB9, DNAJB1, GPSM3, TC2N, INPP4B, MIF, COTL1, SELENOH, OXNAD1, PFDN5, SARAF, LCP2, HSPA8, CD3D, LDHA, COMMD6, HSPH1, TPT1, SLC25A5, POLD4, PSME1, EIF4A2, PPDPF, SH3BGRL3, NOSIP, EEF1A1, LAPTM5, ARF5, PPP1R2, GZMM, CLIC1, SELPLG, TPI1, EMP3, SLC25A6, EVL, PCBP2, HSP90AA1, RACK1, EEF1B2, CAPG, CNN2, RHOG, HLA-A, HIGD2A, SNRPD2, B2M, EPC1, H3-3B, CCND3, ARHGAP15, EEF1D, PLAC8, OST4, CHCHD2, RHOH, HSPB1, PGK1, CALM1, LDHB, ICAM2, GABARAP, ANXA6, CD7, ENO1, YWHAZ, TMA7, GYPC, LSP1, NHERF1, CD96, PCBP1, PNRC1, ITM2A, TXNIP, GAPDH, CD52, ALDOA, ATP5F1E, DAZAP2, CCNI, TMSB10, PLAAT4, CD40LG, CD37, CD3E, SUMO2, GIMAP4, S100A10, GNG2, ITGB2, ATP5MG, PSMB10, SPOCK2, ITM2B, ACTG1, ZFP36L1, RNF144A, ABRACL, NME2, CHCHD10, GSTK1, HLA-E, TOMM7, PTMA, ANXA1, FYB1, BTF3, HMGN2, VIM, SEPTIN1, S100A4, CFL1, HSPE1, APRT, IL32, HLA-C, CAPZB, NFATC2, PPIA, IFITM1, NFKBIZ, THEMIS, FTH1, PSMA6, DENND2D, MYL12A, FCMR, SEPTIN9

Column: NIHMS2017679-supplement-20.xlsx-TableS7_fetal_tcells_degs_Figur-Unnamed_68
Genes (198): NHERF1, GNLY, HMGA1, MATK, ARHGAP9, NDUFS7, COTL1, ALOX5AP, LGALS1, TMEM230, DYNLL1, CD7, SLA2, SLC25A6, RCSD1, ACP5, SRSF7, GPR34, CD99, HSPA8, KLRB1, LAT2, COX5A, GZMM, HSP90AA1, PPP1R18, CD160, CD3E, CLIC1, PRDX5, AKR1B1, PRF1, ACTB, STK17A, GZMA, FGR, CCL4, NDUFS8, CDIP1, POLR2E, TMSB4X, CD96, PIM2, CLIC3, ALDOA, ZBTB16, GLIPR1, SASH3, CHST12, CCDC69, XCL2, KLHL23, ITGB7, GABARAP, REX1BD, SLC16A3, NDUFA13, CALM3, TMIGD2, WDR1, XCL1, STARD3NL, LCP1, PTPN18, CAPZB, BIN2, FASLG, PCBP2, APBB1, GPI, HMGN2, BIN1, OSTF1, DCXR, P2RY11, MPST, CD247, DZIP3, ARHGDIB, SH3BP1, ATP5MC3, ABI3, FCER1G, PPIA, PTMA, CORO1A, IL2RB, PPP1CA, IKZF3, ITGA1, BCAS4, SKAP1, EIF4A2, GPR82, BANF1, CD69, POLR2G, ACTG1, RHOH, COXFA4, TNFRSF18, CD244, CCL5, PSMB10, KLRC2, TYROBP, PLCG2, CXXC5, SURF4, ISYNA1, MCTP2, HCST, IFITM1, RHOA, RAB11B, SH2D2A, SUPT3H, KLRC3, POLR2L, TPI1, AKAP5, CD3D, PFN1, EVL, ATP5F1E, ATP5MG, MIF, NKG7, SERF2, GZMK, PHYKPL, LY6E, SELENOH, ZFP36, CD38, ACTR3, ARPC2, CCL4L2, GYG1, KIR2DL4, ID2, MYL12A, CTSC, PLAAT3, DOK2, NCR3, ACTN4, SCP2, CFL1, CUTA, TRAPPC1, SFT2D1, NMUR1, RAC2, HNRNPA1, CLEC2B, ENSA, TZMP1, PRDM1, PCID2, COX7C, CST7, TBC1D10C, ANAPC11, PRR13, HOPX, CD300A, LSP1, RASSF1, LCK, CD63, RHOC, PIP4K2A, APOA1, HMGN1, CNN2, RGL4, PLAAT4, LIMS1, PTPN6, DDIT4, STOM, SYTL3, ATP5MF, HSPA1B, GSTP1, HNRNPC, OST4, CD52, RGS1, RIN3, ATP5MC2, CAP1, PPDPF, UBB, ASPSCR1, IL32, ITM2A

Column: NIHMS2017679-supplement-20.xlsx-TableS7_fetal_tcells_degs_Figur-Unnamed_72
Genes (195): IL32, ATP6V0C, RAC2, LIMD2, CCR9, EEF1D, HCLS1, LDHA, SERF2, FAU, PSMA6, PPDPF, OXNAD1, PPP2R1A, TMA7, COX6B1, GYPC, PSMB10, HSPA8, ALDOA, PTPRCAP, ATP5MC3, DCXR, PSME2, LCP2, SARAF, ZYX, FLT3LG, EEF2, TAGLN2, CHCHD10, MARCKSL1, OST4, HSPB1, SUMO2, SRSF11, FDFT1, CD99, EIF4A2, TSC22D3, TAGAP, LAT, LTB, CFL1, RACK1, LDHB, EIF3K, TMSB10, PPIA, GPI, CD38, HLA-B, CORO1A, UQCRB, COTL1, LY6E, NKG7, B2M, HSPA1A, MIF, IFITM2, SPOCK2, ATP5F1E, SLC25A5, PSME1, DAZAP2, PCBP2, POLR2E, HSPA6, SEPTIN1, GAPDH, HSPD1, ANXA6, ACTB, GNB2, CD3D, HCST, IFITM3, CD7, PTGES3, SNRPD2, H3-3B, EIF3F, GNG2, CD247, CNPY3, HSPE1, ACTG1, CHI3L2, SLC2A3, HNRNPA1, ARHGDIB, RAB24, BTF3, HNRNPL, DENND2D, UCP2, LSP1, HSPA1B, HIGD2A, YWHAZ, CLIC1, ITGB2, TMSB4X, LCK, PLAAT4, ATP5MF, CNBP, STK17A, COX7C, PPP1R18, S100A4, UQCRHL, UBE2L6, CSTB, LAPTM5, GUK1, CD74, MTFP1, HSPH1, TUBB, PGAM1, TKT, POLD4, EVL, RSRP1, SH3BGRL3, IFITM1, EMD, HLA-A, HSP90AB1, MYL12A, CNN2, COX16, NACA, CD3E, NPM1, LCP1, SKAP1, GABARAP, WDR1, PTMA, CD37, SELENOH, CCL5, FYB1, EEF1A1, PCBP1, ATP5F1B, FCMR, TPI1, RGL4, HLA-C, DDIT4, RHOH, DNAJB1, CCNI, RHOA, PSMB9, NHERF1, CD27, AIF1, NME2, PNRC1, IGFBP2, H2AZ2, HLA-E, ZNF683, HINT1, GZMM, MAPRE2, ZAP70, CAPZB, CD52, SHISA5, ARF5, LSM2, HMGN2, MYL6, CHCHD2, COX4I1, ATP5MC2, RHOG, ZFP36L2, HSP90AA1, XCL1, PFN1, SEPTIN9, DUSP2, DUSP1, SLC25A6, ACTR3, ATP5MG, H2AC6, CST7
